Paper: PMC5743067
Gene lists read by software from the paper's tables and supplementary files (Rummagene). Names were converted to human gene symbols, whatever the organism studied; row order is not kept.

Column: 10.1074_M117.799155_jbc.M117.799155-2.txt--symbol
Caption: Supplemental Data
Genes (130): IL15, CXCL12, CSF3R, GPR183, CD3E, HLA-DRB1, CLEC4E, IRF5, NFATC1, FCGR2A, CCL15, CD164, HLA-DMB, CD86, IL11RA, ITGAE, TLR3, PDGFRB, HLA-DRA, RORC, C2, CD46, ATG7, TIRAP, MYD88, IL17A, BTK, IL2RA, CXCR6, IL10RA, RAG2, PDCD1LG2, LILRB4, KLRC4, BCL6, IRAK2, ITGB1, CCRL2, EDNRB, IRF7, CD40, CASP1, NLRP3, MASP2, IL4R, CCR2, LTB4R, TCF4, CHUK, APP, NCR1, IL26, CLEC4A, IL18R1, TNFSF12, FADD, PRF1, CCL2, NOD1, CAMP, SLAMF6, RELB, TAGAP, ILF3, ETS1, TNFSF13B, IL10, CTNNB1, HRAS, KIR3DL3, IL21, PSMB8, SOCS1, S100A9, IL12B, DEFB4A, CR2, C1QB, GZMB, NOS2, TNFRSF4, ITLN1, C8G, RUNX1, MBP, FKBP5, CIITA, PSMB9, LY96, AICDA, MAPKAPK2, TLR1, PECAM1, AHR, IL18RAP, PTPN2, ARG1, CFH, CXCR4, ITGA6, GPI, SYK, PDCD1, BCL3, RAG1, TNF, IL22, THY1, IL2, LGALS3, CD22, SOCS3, ZAP70, S100A8, IL32, LITAF, TBK1, ICOSLG, TRAF5, IL2RB, GBP1, HFE, CD276, CXCL11, MCL1, CISH, TRAF1, SPP1, IFNB1, NFKB1

Column: 10.1074_M117.799155_jbc.M117.799155-1.txt--symbol
Caption: Supplemental Data
Genes (117): SLAMF6, CHUK, CCL2, AHR, C1QB, NLRP3, PTPN6, HLA-DRB1, SLC2A1, IL10, ITGB1, MYD88, C4BPA, CCR2, IL15, NFIL3, CD276, BTK, FKBP5, IL18RAP, CLEC4A, BCL3, RORC, PDCD1LG2, ITGAL, HLA-DMB, TIRAP, DEFB4A, CD40, IL26, ZAP70, IRF5, CD22, HFE, PTPN2, ITGAE, SOCS1, ITGA6, RAG2, IL17A, PSMB9, CXCR1, NOD1, TNFSF13B, PRF1, IRAK2, CSF3R, CXCL12, TNFSF12, CASP1, S100A9, BCL6, RAG1, TCF4, TLR1, GZMB, LGALS3, CISH, CLEC4E, CD164, TLR5, THY1, BST1, CD46, IL10RA, CR2, LITAF, PYCARD, CXCL11, PDGFRB, CXCR6, MCL1, KIR3DL1, PSMB8, LY96, TLR3, HRAS, PML, GBP1, MUC1, NFATC1, CCRL2, C8A, MBP, C5, MAPKAPK2, IRF7, GPI, CD86, LILRA5, MS4A1, FCGR2A, ILF3, IFNB1, IL32, BLNK, IL22, IL18R1, CFH, IL4R, PTGS2, SPP1, TNFRSF14, LILRB4, IL12B, ICOSLG, ELP1, CXCR4, C8G, HLA-DRA, KLRC4, TNFRSF4, IFNGR1, IL2RB, POU2F2, IL11RA, PDCD1
